Paper: PMC8531356
Source: Rummagene, which extracts columns of genes from supplementary tables. Genes are given as human symbols even where the study used another organism, and not in the table's order.

Column: 41598_2021_121_MOESM2_ESM.xlsx-Liao-CD68
Caption: Similar to previous publications3,10, the cells are classified into 5 major cell populations (Fig. **2**)  Supplementary Information 2
Genes (5): KLRD1 FCGR3B LILRA4 MS4A1 CD3D

Column: 41598_2021_121_MOESM2_ESM.xlsx-Lee-CD3E
Caption: Similar to previous publications3,10, the cells are classified into 5 major cell populations (Fig. **2**)  Supplementary Information 2
Genes (9): CCR7 CD14 FCER1A FCGR3A NCAM1 CD19 CD8A HBB PPBP

Column: 41598_2021_121_MOESM2_ESM.xlsx-Wilk-Neutrophil
Caption: Similar to previous publications3,10, the cells are classified into 5 major cell populations (Fig. **2**)  Supplementary Information 2
Genes (1761): KIAA0513 CDKN1A CALR RPL38 GUK1 PGLYRP1 MYL12A P2RY8 CEBPE PSMB8 SH2D1A PRKDC CD59 DNAJB9 DENND5A TSPAN14 PDGFA MTDH PTPRCAP SAT1 RPS8 INHBA ADM TMEM140 DENND5B GABARAPL2 PLBD1 LAPTM4B FNDC3B TLR7 SPCS3 CA2 MS4A3 CD300E SELL ADA2 CTSL STK17A PPM1K H2AC6 IL2RB MARCKS SPTB SCARB2 BLVRB SAMD9 ALPK1 MSRB3 MAX SDC3 LRRK2 BIN2 ID2 ATG16L2 PBX1 HBM CDK6 STK17B DHFR ACRBP SNX9 NBPF10 KRT5 CALM3 WDFY3 RPS29 RPS15 RPL3 CNPY3 OLR1 DDOST EPRS1 H3-3B TYMS EDEM1 DAPP1 CD8B OFD1 C12orf75 CTDSPL WSB1 RPN2 MANEA SLC20A1 ALCAM CDKN2D NRIP1 TCF4 VEGFB CD53 GAS7 TAL1 GBP5 VCAN VAMP8 TOP2A ISG20 NSD2 DOCK5 PDLIM1 NPR3 COPB2 UAP1 MZB1 MCM5 STAT5B CDC42EP3 NFKBIA BTAF1 TLR2 CLEC10A MAN1A1 CRIP1 S100A10 ATP5F1B ZDHHC18 RPN1 SEC11C SOD1 MSI2 MT-ND4 ITM2B NME1 CD96 FERMT3 DEFA4 HNRNPR DEFA1 LRP10 LGMN PTGDS CD52 SARAF CNDP2 GUCY1B1 HLA-DRB1 TLR4 LEF1 SEC61A1 ANXA2 ADAM8 MEFV MYH9 NR1H3 CLSPN PEA15 PITHD1 MSN GZMA FOXP1 TPI1 DDX39A FCRL1 ALOX5 RPS3 SUZ12 SMIM24 PTPRS C5AR1 CD14 USP48 RPL13 MT-ND1 ADD3 EHD3 RHOB FCRL6 MT-CO2 CHD4 WNK1 JPT1 RCAN3 BUB1 SEC24A PRDX5 VCL ABCA1 MSH6 STX7 CYB561A3 CAMK4 SDCBP LDLRAP1 TUBA4A MPIG6B SP100 TSPAN13 SFPQ STX3 FCRLA CXCR2 GCA SRP72 MSL1 GLCCI1 RABAC1 KLF10 RPS6 CTNNA1 ENO1 DDX60 RABGAP1L CLEC4C PTMA SLC8A1 TMCC2 RAD21 RAB32 BAG1 ARFGEF1 JMJD1C NCAPG2 ARG1 CXCL8 FCGRT CST3 MYC VNN2 RHOA CXCR4 BNIP3L SLC16A3 GYPC FTL FYB1 BLVRA BTN3A2 CPA3 ATP6V0B PF4V1 ST3GAL2 IARS1 RPS23 ISG15 NHERF1 SLC2A3 KLRG1 BTG2 IFIT1B DGAT2 CD63 TOP2B NCAPH GAPT TIMELESS TNS1 NEXN TPST2 TPM1 ARPC2 SPECC1 EEF2 FGR TYMP PTAFR APMAP WASF2 SOD2 TERF2IP HMGB1 PREX1 H2AZ2 H3-3A RGS18 HERPUD1 SMC2 WDR11 ADGRE2 SPIB ABLIM1 YPEL5 NADK SCPEP1 THBS1 XRCC6 ANXA11 FCRL3 CDC42 P4HB EPB41 MTPN PYGL SFT2D2 KLHL14 PELI1 SAV1 GP9 AARS1 PADI4 CLCN5 SPON2 DOCK2 OXNAD1 IL7R RALGPS2 KLF6 GSTO1 EEF1B2 HK1 SP140 MCM7 CBFA2T3 SSX2IP KTN1 SP110 RPSA2 COX7A2 CTSC ZBTB38 PPA1 CAPZB OAS2 TUBB1 NAAA CEP55 RCC2 CCL5 OSBPL8 FKBP8 APBB1IP RPL13A ASAH1 CMTM6 ITGB5 DSE LPCAT1 MYADM CARD19 ITGAM RAN CD164 ASAP1 ACSL1 VSIG4 TMEM123 CTSH MDFIC HSP90AA1 FCGR2A CD84 SRSF10 NRGN HSPA5 RNF213 CRISP3 SRSF5 LCN2 TMEM176B FMNL3 TRAF3IP3 RGS10 CAPZA1 GZMB APP CR1 ARHGEF3 MYOM2 CBX5 NCOA4 KLRD1 RAB11A CDC34 P2RY14 DTX3L SSR3 INKA2 SEC13 CEACAM8 OAS3 LITAF SORL1 SMAP2 DMXL2 TYROBP HDLBP GOLGB1 SHD RRM2 RAB13 CASP3 BCL2A1 CLINT1 OGFRL1 PPM1F LTF LRBA ARHGAP18 SPATS2 CRTAP PAK1 GM2A MT-ATP8 LRG1 TRAK2 IRF2BP2 RIGI LTA4H FOXO3 EIF2AK2 SASH1 NDRG2 EOMES IQGAP1 LMO2 RNF130 GPX1 NOTCH2 HBA2 RPL8 CHCHD2 FKBP11 LUC7L3 FFAR2 ATAD2 EVI2B PIP4K2A CKAP5 FCN1 CD2AP CHI3L1 RORA CCDC69 TMEM214 PLEKHO1 TSC22D3 SH2B3 CFP GNAI2 NFAM1 RTN4 H2AC13 CEP78 PTBP3 SH3KBP1 RNASE2 HYOU1 DMTN ITGAL SLBP RBM38 RPL34 TRIB2 F5 PARP9 GPR183 B4GALT1 LRP1 TMED10 SPINK2 PARP8 KIF11 BAZ2B ARHGEF12 UBE2G1 GAPDH SLC4A10 YBX3 YWHAQ NAIP CD93 SLC2A6 DUSP1 FAR2 CNP MYDGF GNS CTNND1 TIMP1 HMMR PIM2 KIAA0930 STK24 ANP32B PSMB9 SELENBP1 CLC BCL11B EGR1 BST1 ARL6IP1 BTF3 CASP4 DCAF7 BLNK ATP6V1B2 HBA1 IRF7 S100A6 TOP1 APLP2 IL6R MX2 ANKRD28 CD8A CD247 EPHB1 RAP1B PLSCR1 GLRX5 PTGS1 DNASE1L3 LGALS2 RPL23A GIMAP7 PPP1R14B ZFP36L2 LTBP1 MCM3 HBB CTSG ATP5MC3 MT-ND3 WDFY4 STMN1 MMRN1 TMED2 PARM1 NCAPG CAVIN2 TPM4 IL6ST FGL2 SIDT2 TRIM22 HLA-DQA2 SUPT16H GBP1 TOPBP1 HMOX1 PAICS FANCI LILRA1 DIP2A UBC RUBCNL TUT7 RNF144B ERLEC1 B2M PNISR PLAAT4 ZFAND5 TNFSF4 ZFP36L1 ABHD15 HDAC9 PFN1 HLA-E PDZD8 SLC25A3 VEZF1 ATG3 LIPA SND1 TALDO1 TNIP1 BIRC3 HNRNPC MS4A4A MAL KDM5B TMEM154 LMAN1 SLA2 FCER1G EEF1A1 ALDH3B1 PAX5 AKAP19 ACTR2 PRXL2A HLA-DRB5 LY6E H1-3 ICAM3 HNRNPM IFI44L TREML1 PPM1G TCP1 YPEL3 MSRB1 BSG CDH23 RPL12 MT-ATP6 RAB27A XPNPEP1 CALM2 TRAT1 PRDX1 HERC6 ANKRD12 MAP1A AGPAT3 JAK2 RNF24 RNASE6 IFITM3 TLE3 TRAM1 CCR1 LTB PDCD4 RPS18 MDM2 SWAP70 LYL1 ADIPOR1 TRANK1 ARHGAP26 XBP1 TCIRG1 DTL NUSAP1 ATP8B4 COBLL1 PBXIP1 TCN2 XAF1 EDEM3 SELPLG GIMAP4 STRADB NUCB2 CYLD TUBB CHEK1 HNRNPA3 CD4 PSAP HNRNPUL1 ATP2A2 GBP4 PRKAR2B SYTL3 HLA-B DDX17 CCDC88C FPR2 LAP3 CMIP RPS16 TNRC6B SERTAD2 HNRNPD SH2D1B MOB1A BRI3 PCLAF NCK2 RAB31 PLCB2 FKBP5 MPO SLC25A5 RUNX1 MAPKAPK2 MYO1F AHSP UCP2 TLR1 DEFA3 CAST CCT3 PDE3B TXNIP NACA RHOBTB1 KDM5D TSC22D1 CD3G DEFA1B NFE2 RPL18 MX1 MME S100A11 SLC38A2 BCAS4 HMGN2 ITGA6 GPI PARP14 RUFY1 CD300LF MTSS1 TCF7L2 BTG1 UNC119 TPM3 PILRA NUCKS1 ITGB7 SYK MAPKAPK3 C1QA PAG1 SH3BGRL2 PLAUR CCT2 RPS24 SNCA ALAS2 ADAM28 CCT6A NUMB HSPA1A CYFIP1 CTSZ ZAP70 C19orf38 CLIC2 MIS18BP1 DDX60L GMFG PFKFB2 FBXL5 MMP9 ITGA2B ATP2B1 KLF4 CAMP PGD ALDOA PTTG1IP LSP1 SH3GLB1 GRB2 IGSF6 MCEMP1 GRK3 TBXT RPL35 CMKLR1 PARK7 RPL10 PRDX4 SYNGR2 GNG11 UBE2R2 PGRMC1 MARCO PEBP1 TET2 CYBA ITGAX FGD2 NASP RALB AQP9 KCTD12 TMEM40 SSRP1 USP15 RPL11 RPL4 OAZ1 CLEC4D NFKBIZ PRKCD KPNA2 RPL35A RASSF2 CRELD2 ZFAT CDT1 APAF1 RTN3 SEC62 SELENOK CCT8 HLA-F PHF21A NCF2 EIF1AY HK3 RPL37A TGFB1 GNAZ SPATS2L SLC43A2 CD226 DYSF CBX3 TMSB4X IL13RA1 BPGM HM13 RPS19 METTL9 FOS JCHAIN ATP13A2 CD28 RPL21 RYBP SLC25A39 ATF4 UBE2O LIG1 AP1S2 CLCN3 ASPM MEIS1 FEN1 SESN3 MT-ND2 ADSS2 KPNB1 CYRIB MTHFD2 SELP TNFRSF13B CD6 MATK LILRA3 APOBEC3A S100A4 SEC61B JUN SAMD3 MAGT1 PACSIN1 FAU CEBPB RETN OAS1 TCF3 SCAMP5 ENDOD1 TRIM58 CEACAM1 C1QC SLC40A1 RPS12 LHFPL2 TRIM25 CSF2RB EEF1D RPL9 IFI27 CCDC88A ARF1 SYNE1 CEBPD MCM6 YWHAH RRBP1 SCRN1 CREB5 PSMA4 RGL1 H1-2 EMILIN2 UGCG STAB1 SSR2 TRAM2 PCNA CDA SERPING1 PTGS2 PRKCH SLC15A4 CENPE IL10RA RPL32 H4C3 RPL15 HERC5 GSTP1 UQCRH UTRN IRF8 NOSIP ROCK2 ANXA3 CORO1A PSTPIP2 CLN8 SAMHD1 PFDN5 KIF14 TRABD2A RRM1 NAP1L1 CKAP4 NUGGC VAMP5 PSMA7 CAT PLA2G12A RPL37 EIF3L ATP5F1A PLD4 FES YOD1 CES1 PARP1 RPL5 MCM2 PTCRA SH3BGRL RNF10 IFI16 XPO6 PSMC3 TMPO MPEG1 PKM SIGLEC1 CD5 CHIT1 CHD9 NRP1 RNASE1 WARS1 INSIG1 MS4A6A EIF4B HLA-DOA SLC25A6 ELL2 TMBIM6 HSPD1 SEL1L RBBP7 IFI6 RPL36AL CRISPLD2 MIMS2 IFNGR1 LMNB1 CDYL HCK GGA2 PABPC4 RPL31 MBP PTEN PDIA4 CYBB LGALSL MYOF IFI44 GFI1B TENT5C RNH1 HLA-DQB2 ACTN1 CPPED1 VCP CYTH4 MXI1 SMC6 TMEM258 MSR1 CTSD MEF2C STON2 RPL23 FLT3 STIP1 ST6GAL1 TSPAN33 UQCRQ SATB1 IFIT1 PHF19 PDIA3 EZH2 TTC38 EFHD2 RNF149 CD79A S100A9 MYD88 PSMB6 CD36 AHR ARHGAP21 CD38 BOD1L1 SKAP2 RPL39 PTPN4 DENND3 EPB42 MS4A1 GBP2 MT-ND6 DDX5 CTTN ADAR CD163 LILRA5 CD1C SEC24D OGT NONO DPYSL2 SLPI TXNDC11 CPVL ILF3 TMT1A LRRC25 MBOAT7 CLPTM1L NPM1 ANPEP PSME2 SELENOS PPP2R5C LIMK2 PIM1 GSPT1 SF3B2 RSAD2 PPT1 CCNA2 TLN1 TTC3 HIGD1A KNL1 RIOK3 GNPTAB SLC1A4 LGALS3 TK1 SIRPB1 DNAJC3 CHD3 SERP1 GUCY1A1 NCF4 NFIL3 FLNA APOBR WIPF1 RPS9 SLC44A1 SNX2 NIBAN1 CCNC BCL2 TNFAIP2 LBR CTSB P2RX5 TPT1 RIPOR2 CHD2 MOB1B RPS3A CPNE3 TBC1D4 CUEDC1 CXCL16 DNM3 C1orf162 CCNI RPLP0 ARPC1B NIBAN3 MGAT1 LILRA4 SRP54 GZMH MS4A7 GATA2 CXCR1 DAD1 ODC1 NIN CD2 CCL4 DIAPH1 LCP1 EHBP1L1 STEAP4 MTARC1 POU2AF1 CBX6 SORT1 TKT TNFSF13B FCGR3B CLEC4E IL3RA EIF4G2 RHOG SUB1 CPEB4 RPSA H2AZ1 GRK5 BRCA2 LGALS9 PRUNE1 THEMIS2 LILRB1 WDR1 MEGF9 GRN B4GALT5 DPYD GNG2 YWHAB GOLGA8A SCO2 DAB2 VIM COLGALT1 DERL3 CFLAR PGGHG CSTA RXRA HLA-DQA1 TNFRSF10C STAT2 FRMD3 MT-CO3 SERPINA1 AQP3 ZNF185 ATM ARHGAP9 PADI2 CYRIA NAGK NPC2 SCN9A SPOCK2 TSPO PLXNB2 S100A12 ARHGDIB CAPG RPL24 RNASET2 FCGR3A IL32 SRPK1 ANP32E SOX4 FAM107B SERBP1 BPI CD3D DERL1 CD44 FBXO9 HDGF ADGRG3 GOLGA3 PICALM PPP1R15A RPL18A AOAH FCGR1A VAT1 ACTG1 CSK MKRN1 IRAK3 S1PR5 SERPINB1 PLXNA4 CDKN1C HIVEP2 TNFRSF17 GP6 PTPN6 TNFAIP3 RGS19 PTPRC LAPTM5 PLEKHA2 QPCT S100B HOPX CSF1R SNX6 JUNB SERPINF1 RGL4 FBXO7 C3AR1 PPBP GAA SMPD3 CFL1 KIF15 COTL1 TLK1 CKB AHNAK MGAM PROK2 F13A1 LAIR1 FOSB SHCBP1 ABI3 MACROH2A1 C1orf198 BASP1 RUNX2 CLU RRAS TPM2 RAB10 HBG2 RNF13 RPS7 CTSW SERF2 HNRNPA1 RPS4X SLAMF7 E2F2 DHX9 NKTR NT5C3A IQGAP2 IFIT2 SMC4 GRAP2 FCMR RPL27A GLT1D1 MCL1 LDHA EMB TSPAN3 CD37 KIF5B YWHAE MYBL1 RPS2 GNL3 SHTN1 SEC14L1 TTN AKAP13 ITGB1 SYNE2 MCM4 SPARC EAF2 DUSP5 CD86 TPX2 INPP4B JAK1 HP CTSS SOCS3 R3HDM4 RAC1 ETS2 HNRNPA2B1 NDRG1 H2AC19 H1-0 CEACAM6 TRIB1 PPIB TBC1D8 ATP2B4 TAGLN2 SEPTIN9 PHEX HBD SLC38A1 PDK4 SSR4 HIP1 MNDA ARL4C ITGB3 COPA CREG1 TIMP2 MKI67 LMNA CD69 CTSA ARPC3 AZU1 MACF1 HCLS1 TMEM127 XK KDM1B STAT1 RPS25 MAP3K7CL TCF7 ANO6 CLEC1B NAMPT BTN3A1 IGF2R PPIA MMP25 ANXA5 FKBP2 NUCLEOLIN MYLK CD74 SRSF3 H2BC21 ARPC5 RHOC DBNL ETS1 SMOX GNAQ HSPH1 ALPL FNDC3A IER2 TGFBI TP53INP1 SPTLC2 RASSF4 IFITM2 PTK2 SPTAN1 ERP29 ENTPD1 EPSTI1 CACYBP PRSS23 STK10 PNRC1 HEMGN PRF1 CST7 AKNA LGALS3BP SEL1L3 RAB27B FRAT2 NCAPD2 BEX3 ARF4 SAMD9L SULF2 FMNL2 BRCA1 TM9SF2 ARHGAP25 MDN1 SLC11A1 PDIA6 MAP3K1 HMGB2 FCRL5 ARHGAP6 CAPNS1 HADHA CBL XRCC5 MPP1 MYBL2 IER5 SMC3 RPL14 LYZ H1-4 GSN TMOD1 IFNGR2 SNN RPS13 STT3A S100A8 CD19 SPCS2 HLA-DPB1 RFLNB PLEK RPLP1 FECH ZDHHC17 PIK3AP1 IKZF3 TBX21 CLEC12A CORO1C CALHM6 EIF2AK1 PTPN18 TPD52 FPR3 STRBP GYG1 CCND2 DRAM1 BCL6 KLRB1 NABP1 TNFRSF21 SET SYTL2 ARHGAP27 LNPEP PABPC1 RDH11 BACH1 LRRC59 RUNX3 CCDC50 HNRNPAB PTPN12 BCL11A SEPTIN11 MANF HSPA8 ST14 FCRL2 ANK1 RPL10A CYP1B1 OTOF ZNF106 PYCARD CENPF NFATC2 ASCC2 MT-CYB BAZ1B RPLP2 G0S2 UNC93B1 UBB RPS11 CNST FKBP15 LDHB PF4 CA1 KMT2A MBNL3 HSPA13 PLAC8 ALDH2 HLA-A MERTK PDE5A RBPJ C9orf78 SRPRB SETBP1 SCIMP NCAM1 DUSP2 CCDC186 MYO1G SGK1 FAM111B GSTK1 MXD1 RPL7A TC2N STAT3 SLA ITM2C DNAJB11 SPI1 CALM1 RPL6 SLC25A37 HELLS LGALS1 GCC2 CDC25B TXN IFIH1 CDC50A BID TMSB10 IL17RA DLGAP5 ELOVL7 FLNB LYN HLA-DPA1 ACTR3 TMED9 ANXA1 RPS20 HIPK2 TCN1 FRMD4B MAF MGLL SLFN5 GLIPR2 EPB41L3 ALOX5AP ETFA HLA-DQB1 RPL7 CD34 CDCA5 SH3BGRL3 RPL27 AKAP12 PRTN3 CLEC7A IFIT3 PRKCB EVL C1QB DNMT1 DRAP1 RPL22 SNX18 SLC4A1 DUT HBG1 ITK CANX VASP H3-5 KCTD20 IRF4 PNPLA6 YWHAZ DEK CCR2 LYST CYP4F3 VMP1 UBE2H GAS6 EIF1 HIF1A NPC1 ARAP2 PGK1 VPS35 PRDM1 TEX2 LAT2 GASK1B MLEC SPCS1 FAM111A HSP90B1 CAP1 SRP14 ACTB NCF1 RPS14 S100P STOM H1-5 MYB KDELR2 PHACTR2 PRAM1 C9orf72 JAML PARD3 CD3E CASP1 SECTM1 ARRB2 TNFRSF1B CLTC N4BP2 CLIC4 ANTXR2 HLA-DRA PTGER4 CYFIP2 RBL2 LAMP2 KLRF1 YBX1 SPTBN1 MLLT6 ZFP36 ADGRG1 NKG7 NCOA3 VSIR MMP8 FPR1 SRPRA CD79B TACC1 PLPP5 LAX1 BUB3 BANK1 KIF2A MYL6 CIITA CYTH1 SMCHD1 RPS21 SMIM14 CNOT6L IDH2 HLA-DMB FTH1 DUSP6 RPS28 HLA-C MAFB KCNJ15 DAPK1 AIF1 EIF3C NOMO1 TBC1D1 CUX1 PLXNC1 CALU RASSF5 DIMT1 SSH2 GMPR KRT1 UBE2J1 ORAI2 IL4R ESAM SLC7A7 BAZ1A HNRNPU DGKA TACC3 LAMP5 FCER1A DNAJA1 TREM1 RESF1 CREB3L2 CFD OLFM4 RGS2 BCL2L1 RAB7A PHC2 MT-CO1 MBNL1 LMAN2 SERPINB10 VMO1 ATP8B2 NOP56 TBXAS1 USO1 FCHSD2 IRS2 LRRFIP1 RACK1 PIK3R1 SMC1A HDC G3BP1 ITGB2 RAP2B ASGR2 SLC44A2 HLA-DMA TPP1 CX3CR1 POU2F2 CSF3R GNB2 FLOT1 GPRIN3 PIK3IP1 PLXDC2 ADAM19 RGS1 RPS27 TGFBR3 CD22 EIF4A3 CD55 EIF4G1 ABCA13 SNRPD2 PPM1A ITGA4 HNRNPF USP1 CCR7 SIRPA SPN LIMS1 GNLY AGTRAP CYSTM1 MMD SRGN SDF2L1 UBXN6 SSR1 MBD2 TUBA1A GDI2 GNAS CCT5 SIGLEC10 LST1 MT-ND5 OSBP2 HSP90AB1 ELANE MAPK14 STT3B PTPRE PTP4A2 LILRB2 DCAF12 CCND3 ADGRE1 CHAF1A RPL19 SERINC1 FAXDC2 MTURN M6PR NCOR2 EZR CXXC5 LCK FYN MFAP3L RPS27A APOL6 IRF1 RNF11 RPS5 KIF22 MFSD1 RSU1 LILRB4 OPTN NOP53 GLUL GP1BA TNFSF10 IVNS1ABP FGFBP2 GOLGA8B TCL1A PTPRJ
